Source: Rummagene, which extracts columns of genes from supplementary tables. Genes are given as human symbols even where the study used another organism, and not in the table's order.

Genes (56): ANKZF1, ANO1, ANOS1, ANXA2, APEX1, ARHGAP32, ATG3, ATP1B1, BTBD2, CAT, CCDC93, DCAF6, F11R, FBLN1, FEN1, FUT1, GAREM1, GSN, GSS, GTF2IRD1, HDAC6, HTATSF1, KAT2B, KDM5B, MBNL1, MCM4, NRCAM, NSMAF, PASK, PATJ, PBX2, PELI1, PIK3R4, PKP4, PRKCQ, PRKD1, PSD3, PTPRG, RAPGEF6, RASA1, RB1CC1, RBL2, RIOK3, SASH3, SETDB1, SIPA1L1, SKIC8, SPTLC1, SQOR, SUGP1, TAF12, TIAM1, TTF2, U2SURP, VAV1, ZC3H14
Column: gb-2013-14-5-r52.nxml--Gene; gb-2013-14-5-r52-S2.XLSX-TableS7-Unnamed_1
Caption: gene silencing data from short hairpin RNA (shRNA) screens of approximately 11,000 genes in 10**2**  Putative novel drivers in ovarian cancerSETDB1SIPA1L1SPTLC1GTF3SQRDLGRITANXA2FBLN1FEN1GSSKDM5BMBNL1PKP4U2SURPWDR61F11RPELI1PTPRGTAF12TIAM1BTBD2RIOK3FAM59APBX2ANKZF1ATP1B1CCDC93HDAC6SUGP1VAV1HTATSF1INADLKAL1RAGEF2PSD3KAT2BPIK3R4TTF2APEX1ATG3CATDCAF6SASH3GSNMCM4RBL2RASA1ANO1FUT1PRKCQRB1CC1ZC3H14NRCAMNSMAFPASKPRKD1

Genes (397): AAMP, AASS, ABCB1, ABCC10, ABCF3, ADCY9, AGO1, AGPS, AHCTF1, AIFM1, AKAP1, AKR1B1, ANKRD17, ANKS1A, ANKZF1, ANXA5, AP2B1, APLP1, APTX, ARAP3, ARHGEF1, ARHGEF15, ASCC3, ASNS, ASNSD1, ASTN1, ATAD2, ATG3, ATP13A1, ATRNL1, AZI2, B2M, B4GALT2, BABAM1, BAZ1A, BAZ1B, BBOX1, BCORL1, BECN1, BRCA1, BRD2, C1orf50, C5AR1, CAD, CAMSAP2, CASD1, CASP1, CASP4, CASP8AP2, CCNT1, CCSER2, CCT4, CD163, CD2AP, CD9, CDH1, CDH6, CDK1, CDK8, CDKN1A, CDKN2C, CHEK2, CHL1, CHUK, CIT, CKAP5, CLINT1, CMAS, CNOT3, CNTN1, COL15A1, COL1A2, COPA, COPB2, COPG1, CRTAC1, CSNK1E, CST3, CTNNBL1, CTSL, CTTN, CUL7, CYFIP1, DCHS1, DDR1, DDX23, DENND5B, DLST, DNAJA3, DNM2, DNMBP, DNMT1, DNMT3B, DPY19L4, DSC3, DSE, DYNC1I1, DYRK1B, EAPP, EDRF1, EEF1D, EIF2B5, EIF3E, EIF4ENIF1, ELK3, ENOX2, EPB41L3, EPHA2, EPHB2, ESRRG, ETS2, EXOC2, EXOC4, F13A1, FAM184A, FANCA, FANCI, FARSA, FBXO11, FERMT1, FEZ2, FGB, FIBP, FMR1, FOXA2, FRMD4A, FRZB, FYB1, FZD5, FZD7, GALNT1, GANAB, GBE1, GBP2, GET3, GGCX, GNPAT, GPI, GRB2, GREB1, GSR, GSS, GTF2E1, GTF2H4, GTF3C4, H1-2, HAL, HDAC3, HLA-A, HLA-G, HMG20A, HOXC6, HRH4, HS3ST3A1, HSPA1L, HTRA2, IGF2BP3, IKBKB, ING1, ING3, INPP4B, IPO9, IQGAP2, ISYNA1, ITGA8, ITGAV, ITPR1, KIAA1217, KIN, KPNB1, KRIT1, KRT4, LAMB3, LAMC1, LAMP2, LAMP3, LMOD1, LPAR1, LPAR3, LPAR6, LTBP1, LTN1, MAK16, MAP2K6, MAPK8IP1, MAPKAP1, MAPKAPK5, MAST2, MBD3, MBTPS2, MCM2, MED13, MED26, MID1, MPHOSPH10, MRM2, MRTFB, MSH6, MTREX, MYLK, MYO5A, MYOF, NAA15, NADSYN1, NASP, NCAPD3, NCF2, NFRKB, NIPBL, NLRP2, NLRP3, NOC3L, NOD2, NPAS3, NPLOC4, NR3C1, NR4A2, NRXN3, NTAQ1, NTRK2, NUMB, NUP188, NUP205, NUP85, OCA2, OGT, OLA1, OS9, OSBPL2, P2RY2, PALB2, PASK, PCDH9, PDCD11, PEX2, PGD, PHTF2, PIK3R1, PKN1, PKP4, PLAUR, PLCG2, PLEKHA6, PLXNA2, PLXNB1, PLXNB2, PNKP, POLE, PORCN, PPL, PPM1F, PPP1R12A, PPP1R9A, PPP2CA, PPP2R2A, PPP2R5A, PPP6R3, PRC1, PRKDC, PRMT1, PROX1, PRP4K, PRPF4, PRPF6, PRSS16, PSAT1, PSMC3, PSPH, PTGDS, PTK2, PTPN3, PUM3, PYROXD1, QSER1, RALGAPA1, RAP1GAP2, RARG, RASSF2, RB1, RB1CC1, RBL2, RBM28, RECK, REV3L, RHOA, RIC8B, RIMS2, RMC1, RPA2, RPS27A, RRP12, RSBN1, RTF2, RTN4, SCRIB, SDC1, SEC23A, SEMA4F, SERPINF1, SESN1, SETD6, SETX, SF1, SH3YL1, SHANK2, SHLD2, SLC25A4, SLC25A51, SLC35H1, SMARCB1, SMC1A, SNRPA, SNRPB, SNTG1, SNW1, SNX19, SOCS5, SORBS2, SP100, SP110, SPCS3, SPTAN1, SRPRB, SSBP1, STAM, STAM2, STARD13, STAT5B, STAU1, SUPT5H, SVIL, SYNCRIP, SYNJ1, SYT11, SYT17, SYT7, TAF2, TARBP1, TARS1, TAT, TBC1D4, TBCCD1, TBL1X, TCF4, TFCP2, TFDP1, TGFBR2, TGM1, THBS2, THOC1, THOC6, TIMM44, TMEM38B, TMEM43, TMEM70, TNS3, TOM1L1, TOP2A, TOPORS, TP53, TPK1, TRAF6, TRAK1, TRAPPC12, TRAPPC8, TRIM23, TRIM37, TRMT13, TRPC1, TSPAN7, TSR1, TUBA4A, TUBB3, TUFM, TYRO3, U2SURP, UBC, UBE3B, UBR5, UGDH, USP11, USP25, USP48, UTP20, VARS1, VAV3, WAPL, WDR47, WDR74, WIPI2, XPO4, XRCC6, YTHDC1, ZFPL1, ZFYVE9, ZMYM3, ZNF473
Column: gb-2013-14-5-r52-S2.XLSX-TableS6-Unnamed_1
Caption: genes with at least one non-synonymous mutation from 39 high-throughput mutational screenings conducted in 3,05**2**  Additional file 2Supplemental tables. This file contains Tables S1-S10  Click here for file

Paper: PMC4054099
